Source: Rummagene, which extracts columns of genes from supplementary tables. Genes are given as human symbols even where the study used another organism, and not in the table's order.

Genes (9): CXCL1, CXCL10, CXCL11, CXCL12, CXCL14, CXCL2, CXCL6, CXCL8, CXCL9
Column: bsr-41-bsr20204312.nxml--Gene_name
Caption: CD4+T cells, monocytes, and NK cells, implying the potential involvement of these TIICs (P<0.05) (**Table 2**)  Correlations of the expression of CXCLs and biomarkers of TIICs in HCC (GEPIA)CD19CD79ACD3DCD2TBX21STAT4STAT1TNFIFNGGATA3STAT6IL13STAT5ABCL6IL21STAT3IL17AFOXP3CCR8TGFB1CD8ACD8BPDCD1CTLA4LAG3TIM3GZMBKIR2DL1KIR2DL3KIR3DL1KIR3DL2KIR3DL3KIR2DS4CD11bCCR7CD66bNOS2PTGS2IRF5CD163VSIG4MS4A4ACCL2CD68IL10CD86CD115HLA-DPB1HLA-DRAHLA-DQB1HLA-DPA1CD1CNRP1CD11c

Genes (52): BCL6, CCL2, CCR7, CCR8, CD163, CD19, CD1C, CD2, CD3D, CD68, CD79A, CD86, CD8A, CD8B, CEACAM8, CSF1R, CTLA4, FOXP3, GATA3, GZMB, HAVCR2, HLA-DPA1, HLA-DPB1, HLA-DQB1, HLA-DRA, IFNG, IL10, IL13, IL17A, IL21, IRF5, KIR2DL1, KIR2DL3, KIR2DS4, KIR3DL1, KIR3DL2, KIR3DL3, LAG3, MS4A4A, NOS2, NRP1, PDCD1, PTGS2, STAT1, STAT3, STAT4, STAT5A, STAT6, TBX21, TGFB1, TNF, VSIG4
Column: bsr-41-bsr20204312.nxml--Gene_markers

Paper: PMC8217985
